Gene lists read by software from the paper's tables and supplementary files (Rummagene). Names were converted to human gene symbols, whatever the organism studied; row order is not kept.

Genes (16): H1-0, HSPB8, C6, C2, SUPT20H, C7, C3, C4A, PLAC8, H2BC21, H1-1, C12orf57, H1-2, C5, C9, H1-5
Column: e-69-o1433.pdf-0-Unnamed_0

Paper: PMC3884453
